Paper: PMC10261906
Gene lists read by software from the paper's tables and supplementary files (Rummagene). Names were converted to human gene symbols, whatever the organism studied; row order is not kept.

Column: mmc6.pdf-24-Gene; mmc1.pdf-0-Gene
Caption: Document S2. Article plus supplemental information
Genes (12): RUNX1, NANOG, CXCL8, SPP1, COL1A1, COL5A2, EEF2, IL6, CXCR4, GAPDH, SOX9, MKI67
